Paper: PMC6476481
Gene lists read by software from the paper's tables and supplementary files (Rummagene). Names were converted to human gene symbols, whatever the organism studied; row order is not kept.

Column: bmb-52-181.nxml--DUB
Caption: development. The expression profiles of several DUBs in different cancer types are discussed in **Table 2**  DUBs expressed in various types of cancerUSP2a, USP22, USP44, BAP1, OTUB1USP2, USP22, USP37USP4, USP5, USP11, USP22, UCHL1, A20, OTUB1USP4USP5USP7USP8USP10USP14USP17, USP22, OTUD7B, OTUD6BUSP21USP18USP22USP22, USP33USP28USP33, OTUB1, MYSM1USP39BAP1OTUD7BUCHL5UCHL1USP4, UCHL1USP6
Genes (16): USP7, USP18, USP14, USP28, USP10, USP5, BAP1, UCHL1, USP39, USP4, USP8, USP21, USP22, UCHL5, USP6, OTUD7B
